Gene lists read by software from the paper's tables and supplementary files (Rummagene). Names were converted to human gene symbols, whatever the organism studied; row order is not kept.

Genes (1343): AACS AAK1 AAMDC AARSD1 AASS ABCA13 ABCC1 ABCC3 ABCC5 ABCD3 ABCE1 ABHD10 ABHD12 ABHD2 ABHD4 ACACA ACAD9 ACAP2 ACAT2 ACBD3 ACLY ACSL1 ACSL3 ACSL4 ACSS1 ACSS2 ACTR2 ACTR6 ADA ADGRV1 ADH7 ADISSP ADNP ADSL AFG3L2 AFTPH AGA AGL AGO2 AGPAT5 AHCY AHCYL1 AIFM1 AIP AK6 AKAP1 AKIP1 AKR1B10 AKR1C1 AKR1C3 AKT1 ALCAM ALDH1A1 ALDH3A2 ALDH6A1 ALDH9A1 ALDOC ALG8 ALYREF AMN ANAPC1 ANAPC10 ANAPC15 ANKHD1 ANKRD11 ANKRD13D ANKRD17 ANKRD40 ANKRD46 ANKRD54 ANKRD65 ANP32B ANTKMT AOPEP APC APEX1 APIP APMAP APPL1 APRT APTX ARCN1 ARFGAP2 ARFIP1 ARHGAP35 ARHGEF26 ARHGEF35 ARHGEF5 ARID4A ARID4B ARID5B ARIH1 ARL13B ARL2 ARL4C ARMCX3 ARMCX6 ARV1 ASAP1 ASCC1 ASF1A ASH1L ASPH ATAD2 ATG3 ATP13A3 ATP2B1 ATP5F1A ATP5F1B ATP5F1C ATP5F1D ATP5F1E ATP5MC1 ATP5MC2 ATP5MC3 ATP5MF ATP5MG ATP5MJ ATP5PB ATP5PD ATP5PF ATP5PO ATP6V0A1 ATP6V1A ATP8B1 ATPAF1 ATR ATRX ATXN10 ATXN3 ATXN7L3B B3GAT3 B3GNT2 B4GALT4 BACC1 BAG5 BANF1 BAZ1A BAZ1B BBX BCAM BCAS3 BCAT2 BCL11A BCL11B BCL6 BDH1 BEX2 BEX3 BEX4 BICD2 BIRC5 BIRC6 BLMH BMI1 BMP7 BOD1 BOLA2 BPNT2 BPTF BRD7 BRI3BP BRMS1L BTBD2 BTBD6 BTBD7 BUD23 BZW2 C11orf58 C15orf61 C17orf58 C17orf75 C1D C1GALT1C1 C1QTNF12 C21orf91 C22orf39 C2orf76 C8orf76 C8orf82 CALM2 CAPNS2 CAPRIN1 CARS2 CASP8AP2 CASZ1 CAT CBR1 CBX1 CBX4 CBY1 CCDC106 CCDC137 CCDC14 CCDC34 CCDC47 CCDC85B CCDC88C CCL20 CCNB1IP1 CCND1 CCNL1 CCNQ CCNT2 CCNY CCS CCT4 CCT6A CD320 CD46 CD9 CD99 CDC40 CDC50B CDCA4 CDCA7 CDCA7L CDK16 CDK2AP1 CDK2AP2 CDK5RAP2 CDKN2A CDKN2AIP CDKN3 CDV3 CEBPD CELF1 CENPF CENPM CENPV CENPX CEP15 CEP19 CEP63 CEP68 CEP70 CES1 CETN2 CFAP97 CFL2 CHAMP1 CHCHD2 CHCHD6 CHD6 CHD8 CHKA CHL1 CHMP6 CHST7 CIAO2A CIAO2B CIBAR1 CILK1 CKAP2 CKAP5 CKLF CLDN10 CLEC11A CLIP4 CLPB CLPTM1 CLPX CLSTN1 CMSS1 CMTM6 CMTM8 COA1 COA4 COA6 COA8 COL18A1 COMMD1 COMMD3 COMMD7 COPB2 COPRS COPS9 COQ2 COQ3 CORO2A COX11 CPSF2 CPSF3 CPT1A CRCP CREG1 CRTC3 CSAG1 CSE1L CSNK1G2 CSNK2A2 CSPP1 CTCF CTDSPL CTSF CTSV CTTN CUX1 CYB561 CYB5A CYB5B CYP4F11 CYP4F3 CYP51A1 CYTH1 DAG1 DAPP1 DBF4 DBI DBP DBT DCAF11 DCAF13 DCAF7 DCAKD DCBLD2 DCK DCTPP1 DCUN1D1 DCXR DDT DDX24 DDX39B DDX5 DDX6 DEGS1 DGAT1 DGKH DHCR24 DHCR7 DHFR DHRS4 DHRS4L2 DHX9 DICER1 DKC1 DKK3 DLG1 DLX5 DMAC1 DMTF1 DNAJB11 DNAJB14 DNAJB4 DNAJC21 DNTTIP2 DPF2 DPH5 DPH6 DPM3 DPY30 DRAM2 DSN1 DTD1 DUS1L DUT DYNC1H1 DYNLL2 DYNLT2B EAPP EBAG9 EBP ECE1 ECI1 ECT2 EEF1G EEIG1 EGFL7 EGFR EGR2 EGR3 EHBP1 EID1 EIF2AK4 EIF2S3 EIF3E EIF4G3 EIF5 ELK1 ELOB ELOC ELOVL5 ELP6 EMC10 EMC2 EMC9 ENDOG ENO1 ENOSF1 ENTPD6 EPB41 EPB41L1 EPCAM EPHX1 EPM2AIP1 EPS8 ERCC1 ERG28 ERLEC1 ESF1 ESPN ESRP1 ETFB ETFRF1 ETV4 ETV5 EVL EXOSC6 EXOSC7 EXOSC9 EXT1 EXT2 EZH2 FADD FADS1 FADS2 FAF2 FAHD2A FAHD2B FAM120A FAM120AOS FAM131A FAM174C FAM199X FAM20B FAM217B FAM50B FAM53C FAM89A FAM89B FAM91A1 FANCL FARP1 FASN FAU FBXO11 FBXO22 FBXO45 FCGRT FDFT1 FDPS FEN1 FES FGFBP1 FGFR2 FIBP FIP1L1 FMC1 FMR1 FOS FOXE1 FOXK1 FOXK2 FOXN2 FST FTL FUBP3 FXYD6 FZD7 G6PD GALNS GANAB GATAD1 GBP6 GCAT GCLC GCLM GCSH GFM1 GGCT GGT7 GINS2 GIT1 GK5 GLA GLG1 GLI4 GLRX5 GMCL1 GMNN GMPS GNA13 GNAI2 GNAS GNB1 GOLGA4 GOLGB1 GOSR1 GPATCH2L GPATCH8 GPSM2 GPX2 GPX7 GRK2 GSN GSR GSTA1 GSTA4 GSTM3 GSTM4 GSTP1 GTF2A1 GTPBP3 GTPBP6 GTPBP8 H1-10 H2AZ1 HACD3 HDDC3 HDGFL3 HDHD5 HDIP1 HELLS HELZ HEY1 HIKESHI HINT3 HIPK1 HK1 HLTF HMGB2 HMGCR HMGCS1 HMGXB4 HNRNPA3 HNRNPD HNRNPR HNRNPUL2 HOXA10 HOXA7 HPF1 HPRT1 HPS3 HSD17B1 HSD17B12 HSD17B7 HSP90B1 HTATSF1 IARS1 IARS2 ICE2 ID4 IDH1 IDI1 IER2 IER3IP1 IFI27L1 IFT27 IFT38 IFT57 IFT80 IGF1R IGF2BP2 IGF2BP3 IGFBP5 IGHMBP2 IL1R2 IMMT IMPACT ING2 INO80 INSIG1 IP6K2 IPO5 IPO9 IQCB1 IQGAP1 IREB2 IRF9 IRX3 ISY1 ITM2C ITPK1 ITPRIPL2 IVD JADE2 JAG1 JAG2 JAGN1 JPT1 JPT2 JUND KANSL1 KAT5 KCMF1 KCTD3 KDM1A KDM2A KIF13A KIF1B KIF20B KLC1 KLHL42 KMT2A KMT5A KMT5B KNSTRN KPNA1 KRT18 KRT8 LAMTOR1 LAMTOR4 LAPTM4B LARP1 LARS1 LBR LDLR LDOC1 LIMD2 LIMS1 LIN7C LMAN1 LMNB1 LMO4 LPIN1 LPP LRIG3 LRP5 LRPPRC LRRC58 LSG1 LSM4 LSM6 LSS LTO1 LY6K LYPD6B LYSET LZIC MAD2L1 MAFG MAGED1 MAGEF1 MALSU1 MAN1A2 MANF MANSC1 MAP1B MAVS MBD2 MBD4 MBIP MBTPS1 MCC MCCC1 MCM2 MCM3 MCM4 MCM6 MCM7 MCRIP1 MCRIP2 MDH1 MDM4 ME1 MED13 MED30 MEF2A MESD METRN METTL23 METTL26 METTL2A MFAP1 MFGE8 MFHAS1 MFSD2A MGLL MGME1 MIA2 MIB1 MICA MICOS10 MICOS13 MIDEAS MIMS2 MIS18A MIS18BP1 MKLN1 MMAB MNAT1 MOAP1 MOCS2 MPC1 MPHOSPH10 MPHOSPH6 MRGBP MRPL11 MRPL12 MRPL13 MRPL21 MRPL3 MRPL48 MRPL49 MRPL58 MRPS17 MRPS22 MRPS24 MRPS26 MRPS28 MRPS31 MRPS9 MSH2 MSH6 MSI2 MSMO1 MSRB2 MTA1 MTAP MTDH MTERF3 MTF2 MTHFD1 MTIF2 MTLN MTR MTUS1 MUS81 MVD MVK MXRA7 MYH10 MZT1 NAA30 NAA35 NAA50 NAE1 NAMPT NAT10 NAT9 NAV1 NAXE NBDY NCBP2AS2 NCOA7 NDUFA7 NDUFAF8 NDUFB11 NDUFB8 NDUFS4 NDUFS8 NDUFV1 NECTIN1 NETO2 NF1 NFE2L2 NFIA NFIL3 NFKBIA NFYB NGRN NHERF1 NIPSNAP1 NIPSNAP2 NIT2 NKTR NLN NME4 NMRK1 NOL11 NOM1 NOP53 NOP56 NPEPL1 NQO1 NRARP NSD3 NSDHL NSL1 NSMCE3 NSMCE4A NSUN3 NT5C NT5DC2 NTAQ1 NTPCR NTRK2 NTS NUCB2 NUCKS1 NUDCD1 NUDT14 NUDT16 NUDT16L1 NUDT8 NUDT9 NUMA1 NUP58 NUSAP1 OAZ2 ORC6 ORMDL1 OSGIN1 OXLD1 P3H4 PAAF1 PABPC1 PABPN1 PACS1 PAFAH1B3 PAK1 PAK1IP1 PALLD PANK3 PAPOLA PARD3 PARL PARP1 PARP2 PARVB PAXX PC PCCB PCF11 PCID2 PCMTD2 PCNA PCSK9 PCYOX1 PCYT2 PDCD7 PDHB PDHX PDIA3 PDIA4 PDIA5 PDIA6 PDLIM3 PDS5B PEBP1 PELI1 PEX10 PEX13 PFN2 PGAP2 PGD PGRMC1 PGS1 PHC3 PHF20L1 PHF3 PHF6 PHGDH PHKB PHTF2 PIAS2 PIGF PIGX PIGZ PIK3C2A PIK3R1 PIR PITX1 PKIG PLAT PLLP PLPBP PLPP3 PMPCA PNN PNPT1 PODXL2 POGLUT1 POLD2 POLD3 POLR1E POLR2H PPAT PPFIA1 PPME1 PPP1R13B PPP1R14B PPP1R21 PPP2R3A PPP2R3C PPP2R5C PPP2R5E PPP4R3A PPP5C PPP6R3 PPT1 PRC1 PRDM2 PRDX4 PREPL PRIM2 PRKDC PRKX PRMT1 PRORP PRPF38B PRPF4 PRPSAP1 PRPSAP2 PRR14L PRRC2B PRSS21 PRXL2A PSD3 PSIP1 PSMA2 PSMA5 PSMA6 PSPC1 PSPH PTCD3 PTDSS1 PTGR1 PTN PTPMT1 PURB PXMP2 PYCR1 PYCR2 QSER1 R3HDM1 RAB1A RAB34 RAB40B RAB5IF RAB6B RABL3 RAC3 RACK1 RAD21 RAD51C RALGAPA1 RANBP1 RAPGEF5 RASD1 RASSF9 RB1CC1 RBBP7 RBBP8 RBFA RBIS RBM12B RBM14 RBM26 RBM27 RBM4 RBM4B RBMXL1 RBP7 RCN1 RCN2 RDH11 REPIN1 RERE REV3L RFC2 RFC4 RFNG RGMA RIDA RIOX2 RIT1 RMI2 RMND5A RMP64 RNASEH2C RNF113A RNF121 RNF13 RNF168 RNF169 RNF43 RO60 ROCK2 RP9 RPAP2 RPL17 RPL23 RPL24 RPL36A RPL5 RPN2 RPS11 RPS13 RPS17 RPS20 RPS3A RPS4Y1 RPS6KA5 RPS6KB1 RSBN1L RTF1 RTF2 RTL8A RTN3 RTRAF RUVBL1 RWDD3 RYK SAAL1 SAC3D1 SACK1D SAE1 SAMD12 SAP30 SART1 SBF2 SBNO1 SC5D SCAMP1 SCCPDH SCD SCML1 SDCCAG8 SDF2L1 SEC61G SECISBP2 SEL1L SELENOF SELENOH SELENOI SELENOK SELENOS SELENOT SELENOW SEM1 SEPTIN10 SEPTIN11 SEPTIN2 SEPTIN7 SEPTIN9 SERGEF SERTAD4 SESN3 SET SETD2 SETD3 SETX SF3B2 SFXN1 SGK1 SGK3 SHPRH SINHCAF SIPA1L2 SIVA1 SIX1 SKP2 SLC16A1 SLC1A4 SLC25A1 SLC25A25 SLC25A29 SLC25A33 SLC25A36 SLC25A4 SLC27A5 SLC29A2 SLC33A2 SLC35A3 SLC41A3 SLC50A1 SLC6A6 SLC71A1 SLC71A2 SLC7A11 SLC7A8 SLC9D1 SLCO3A1 SLFN5 SMAD2 SMAD5 SMARCA1 SMARCA2 SMARCA5 SMARCC1 SMARCD2 SMC2 SMC3 SMC4 SMCO4 SMIM26 SMIM30 SMIM8 SMS SMYD3 SNAPC1 SNRNP25 SNRNP48 SNRPA1 SNRPN SNTB2 SNUPN SNX17 SNX27 SNX4 SNX6 SOCS3 SORL1 SOX2 SPAST SPG7 SPOP SPP1 SPRED2 SPRTN SPTLC2 SPTSSA SQLE SREBF1 SREBF2 SRP19 SRP54 SRPRB SRSF10 SRSF6 SRSF9 SRXN1 SS18L2 SSBP4 SSH2 ST3GAL1 ST7L STAM STARD4 STARD7 STAU2 STEAP1 STIM2 STMN1 STMP1 STRBP STX16 STXBP3 STXBP6 SUCLG1 SUGP2 SUMF2 SUPT16H SUZ12 SVIP SWI5 SYNE2 SYNJ2BP TACC2 TAF10 TAF2 TALDO1 TAOK1 TARBP1 TARDBP TATDN1 TBC1D22A TBC1D23 TBL1X TBL1XR1 TC2N TCAF1 TCEA2 TCEAL3 TCEAL4 TCF20 TCF4 TEAD1 TERF1 TESMIN TEX261 TEX264 TEX30 TFB1M TFDP2 TFRC THEM6 THOC1 THOC2 THUMPD3 TIA1 TIMM10B TIMMDC1 TKFC TKT TLK2 TM2D3 TM7SF2 TMA16 TMED4 TMED7 TMEM123 TMEM134 TMEM14B TMEM154 TMEM17 TMEM203 TMEM218 TMEM238 TMEM245 TMEM37 TMEM39A TMEM41B TMEM9 TMEM97 TMPRSS4 TNFAIP2 TNFRSF18 TNPO1 TNRC6A TNRC6B TOMM20 TOMM40 TOMM6 TOMM70 TOP2A TOP2B TOPBP1 TOR3A TP63 TPD52 TPGS2 TPR TPX2 TRA2A TRA2B TRAK1 TRAPPC6A TRIM2 TRIM24 TRIM33 TRIM44 TRIM59 TRIP11 TRIR TRIT1 TRMT10C TRMT11 TRMT61B TRPM7 TRPS1 TSEN34 TSHZ2 TSLIG3B TSNAX TSPAN13 TSPAN7 TST TSTD1 TTC3 TTC5 TTF2 TUBA1A TUG1 TUSC3 TXNDC5 TXNL4A TXNRD1 TXNRD2 TYMS TYW3 U2SURP UACA UBA1 UBA5 UBAC1 UBAP2 UBE2M UBE2S UBE2T UBE2W UBE3A UBE4B UBFD1 UBR5 UBR7 UBTF UBXN7 UCHL1 UCHL5 UGDH UGP2 UGT1A6 UMPS UNC93B1 UNG URI1 USP10 USP11 USP14 USP33 USP34 USP48 UTP23 UXS1 UXT VBP1 VEGFB VEZF1 VKORC1 VKORC1L1 VMP1 VOPP1 VPS8 VRK1 VSIG10 VWA1 WDR3 WDR43 WLS WNT5A XPA XPO1 XRN2 XTBD1 XXYLT1 YEATS2 YEATS4 YIF1A YIPF4 YLPM1 YTHDC2 YY1 ZBED1 ZBTB10 ZBTB11 ZBTB35 ZBTB38 ZBTB7C ZC3H14 ZC3H18 ZFHX3 ZFP64 ZFP91 ZFPM1 ZFTRAF1 ZFX ZFYVE21 ZMYM5 ZNF148 ZNF217 ZNF22 ZNF292 ZNF3 ZNF322 ZNF326 ZNF638 ZNF639 ZNF652 ZNF7 ZNHIT6 ZNRD2
Column: thnov16p1613s2.xlsx-Table_S5-Unnamed_0

Paper: PMC12679699
